Paper: PMC12385207
Gene lists read by software from the paper's tables and supplementary files (Rummagene). Names were converted to human gene symbols, whatever the organism studied; row order is not kept.

Column: genes-16-00971.nxml-Table_4-Race
Genes (8): AHR ARNT ESR1 NFE2L2 NR1I2 PGRMC1 PPARA TEAD1
